Source: Rummagene, which extracts columns of genes from supplementary tables. Genes are given as human symbols even where the study used another organism, and not in the table's order.

Genes (10): KRT1 KRT10 KRT14 KRT15 KRT19 KRT3 KRT4 KRT5 KRT7 KRT9
Column: supp_gkw575_nar-01396-v-2016-File011.xls-LRPPRC-SLIRP_xls-pos1
Caption: SUPPLEMENTARY DATA

Genes (12): KRT1 KRT10 KRT14 KRT15 KRT16 KRT19 KRT24 KRT3 KRT4 KRT5 KRT7 KRT9
Column: supp_gkw575_nar-01396-v-2016-File011.xls-LRPPRC-SLIRP_xls-pos2
Caption: SUPPLEMENTARY DATA

Genes (8): KRT1 KRT10 KRT19 KRT3 KRT4 KRT5 KRT7 KRT9
Column: supp_gkw575_nar-01396-v-2016-File011.xls-LRPPRC_xls-pos1
Caption: SUPPLEMENTARY DATA

Genes (10): KRT1 KRT10 KRT14 KRT15 KRT16 KRT3 KRT4 KRT5 KRT7 KRT9
Column: supp_gkw575_nar-01396-v-2016-File011.xls-LRPPRC_xls-pos2
Caption: SUPPLEMENTARY DATA

Paper: PMC5001613
